Gene lists read by software from the paper's tables and supplementary files (Rummagene). Names were converted to human gene symbols, whatever the organism studied; row order is not kept.

Genes (7): DNAJC6, LRRK2, PARK7, PRKN, SH3GL2, SNCA, SYNJ1
Column: fnint-15-619160.nxml--Gene
Caption: of SVE play a role in the pathogenesis of PD (see Figure 1 and **Table 1**)  Summary of PD-linked and SVE-associated genes information in this articleSNCALRRK2PRKNPIKN1DJ-1DNAJC6SYNJ1SH3GL2

Paper: PMC8172812
